Paper: PMC9297641 (part 30 of 92)
Source: Rummagene, which extracts columns of genes from supplementary tables. Genes are given as human symbols even where the study used another organism, and not in the table's order.

Column: 12920_2022_1306_MOESM3_ESM.xlsx-GO_gene_sets_used_in_the_GSEA-Unnamed_74
Caption: Additional file 3. GO and KEGG gene sets used in the GSEA
Genes (1730): MAPK7, PRDX6, NODAL, LATS1, C1QB, SNRPB2, PCTP, PLCB1, ISL1, RGN, HTR2A, THBS4, NGFR, TERF2IP, ERLIN2, TMEM98, JAK2, NNMT, CACYBP, PEX5L, TMED7, LAMA3, DAPK3, SMAD7, PGAP1, ESPL1, SRC, TRPM4, MUC4, IVNS1ABP, ABCC6, RBM8A, PCDH19, ATP6V0D2, ELOVL5, MIXL1, BCL11A, BCL6, HYCC1, SETMAR, ATM, SSH1, BRCA2, EDN1, MRPL41, MAP3K1, PLAGL1, COL2A1, NUCKS1, HRH1, CAMK1D, TCF20, GOSR1, APC, MYH11, ALDH18A1, SNX3, P2RX4, GPR143, FZD9, RPS26, PSMB3, VRK1, KIF5C, TMOD1, COG1, CYLD, SYVN1, HCK, TFR2, HLF, NDUFA9, PIF1, USP13, RPL24, MALL, NUP98, ADAMTSL2, RPA2, DHX16, KIAA0753, GATA4, HBA2, EEF1A2, ANAPC1, NPC1L1, TNFSF4, COL17A1, ILK, SHKBP1, HOXD11, XRCC2, ABHD6, IFI6, SMAD2, CACNA1A, HLA-DPA1, TALDO1, RMI1, FLNA, MYO1A, CD81, MGST2, RTF1, ACADM, STK11, FKBP1B, PIGL, NCDN, LMAN1, GGA2, HIBCH, SLC12A6, GALNT1, TNFAIP6, NME1, HMGA2, FABP5, CYB5R4, TARBP2, PSMA6, PSEN1, ACVR2A, RAD17, CLCNKB, EP300, PASK, SPRED3, GRIA3, PNN, RPGRIP1, MERTK, RDH10, FTO, SIRT6, PPCS, NEK8, HSPA8, PPP1R15B, DUSP3, CTCF, GNAT2, STK39, GCAT, PDIA3, HYAL2, ANAPC4, GLDC, TGFBRAP1, PTPN2, ATP6V1B2, VKORC1L1, CDC73, DSC2, PLXNB1, SMG6, SLC25A4, RPL41, IL12A, CD74, USP28, GRK4, MYOCD, PANX1, CCL21, TFG, NUMB, MYLK, ADIPOQ, SLC6A1, ERRFI1, SV2A, SLC3A1, FBP1, GOLGA4, EXOC8, CLDN9, INSR, CCDC8, INPP5E, SLC9A3, UCK2, EIF2B2, PLAA, STS, ZRANB3, PCYT1B, GLB1, UBTF, CHMP1B, SLC16A12, PROKR2, ACHE, MCM4, PEX12, SDAD1, NCAPG2, ENPP3, RAC2, MAST2, LAMP3, ARID3A, MEN1, TGFB3, SLC1A3, CASP3, KRT17, ICAM2, ARL2BP, TRIP13, TERT, LDHC, PAK1, BRAF, FBXO6, FOXP1, ANGPT2, CHCHD3, EXPH5, GPX1, PIGV, MDK, MEIS1, HBA1, GMPS, CNIH2, PIGW, DSCAM, PKD2L1, ADAM17, TNFRSF13B, E2F1, TTK, ZDHHC13, GPRC5B, NEUROD2, NLRP1, SMOC1, F7, UPF3B, NME2, ADRA2C, ARG1, HLA-DPB1, DYNLT1, THAP5, NPHP3, ITGB7, PLOD2, GRM8, DKC1, GOT2, PLCG1, ABCA2, GAMT, ARID1A, GABRA5, CRAT, PIK3CA, TRIM37, DDX19A, TRPV1, TOP3A, GABRE, INPPL1, SRD5A1, VPS11, RAB11B, NUP155, CALM1, RTEL1, MAPT, ERF, SLPI, SQSTM1, MRPS25, SPN, MAP2K4, CCL5, CD163, SFRP2, KCNJ10, JUP, SLC44A1, HMGB1, C5, KIF15, ZHX2, GMPPA, SURF1, WNT7B, LTB, RRM2B, CTR9, MAP1B, CDH15, PROK2, DNMT3B, SYNJ1, EEF2, SYP, RAPSN, SPTAN1, GLRX5, MAD2L2, SLC8A1, BCAM, MMAB, HSPA5, DRD3, KLRC4, KCNN4, DEK, MNDA, DBN1, TMCO1, BIN1, HDLBP, DNM2, GLRA1, SOD1, PJA2, ANXA6, NRBP1, MRPL12, CLDN15, CTSL, FGFR3, PTCH2, PCSK9, MPZ, IFIT3, GNAO1, DUS3L, POLR3GL, TMEM67, SMC3, NLK, LZTR1, SNAP29, SLC25A1, AP4E1, ATP8B1, CXCL11, TLR4, SMARCA4, NDUFB8, CNTNAP2, PAK3, SCNN1A, RFWD3, B3GALT6, BMP1, HIP1, WT1, SNCA, CYBB, ZP3, CYP20A1, LTF, GABRA2, KLF13, SLC33A1, ARFIP2, ITGB1, KCNN3, SOX4, RAB18, FOXH1, FAM111B, KIF7, ZNF22, BMP2, SERAC1, HERC2, SETD1A, LMNA, NFKBIA, CCR1, SLC29A4, SYT7, EPGN, RNASEL, RPS10, GGT1, RSPRY1, STC1, MTMR6, IL4, CNOT8, PPP2R1A, MVP, RIMBP2, FURIN, MAPK1, RPS6KA3, SASH1, CASP8, RPL5, PKIB, FREM3, KCNK6, KIF1C, SPINT1, LGALS9, LEMD2, KL, F2R, PURA, CLEC4G, RAF1, SLCO4A1, ERBB2, SLC45A2, MTMR8, COG7, SETDB2, PDGFB, ALOXE3, TGFBR1, ALOX15, SH3GL1, USP36, PPM1J, MMP11, FUT8, LAS1L, MKKS, SNX6, SDHD, WDFY1, LCMT1, LAG3, STXBP1, CNTN2, CCBE1, MTRR, ITGB3, WNK1, CUL2, SLC12A9, BLM, TBX15, EMP2, CD47, KISS1, HRAS, PCDHB2, RRAGC, VEGFA, LYN, TJP2, SFTPB, ATP2A2, ALDOB, NR1H2, C4A, HLA-F, MED25, SKI, COL5A1, CHMP4C, PRKCA, PSMC1, MRAS, USF1, TREX1, SPRR1B, AGXT, GATA1, FOXK2, PHF8, B3GALT2, PTPN22, VHL, NTNG1, SLC1A7, NLGN1, GRPEL1, PTTG1, CD53, HK3, AIRE, YES1, HLA-B, AHCTF1, NUP62, HDAC3, ADD3, MYOC, GPD1L, CHRNE, MYADM, CUL4B, AXL, TRAF6, ANKRD11, CALM3, ITGA2, OR11A1, FBN1, NSUN5, SCP2, EDNRB, SPTBN5, VASH1, NPR1, PPARD, ANG, DNASE1L3, SPTBN2, P4HB, RNF8, MAPK8IP3, IL7, ITPKA, CRIPT, ARHGEF10, RAD21, SRCAP, NPFF, NCF1, SH3BP1, DHX37, SLC4A4, SEMA4A, FH, COL18A1, CD274, LRBA, CACNA2D2, BRCA1, LCN1, LTBR, SLC9A1, ACSL1, TBCE, RPL26, FANCD2, CDC7, MAP2K6, NTHL1, TRPV3, ZDHHC2, COQ7, SCARB2, NRG1, LFNG, F11, TBL1X, NPY1R, F13A1, PSMC6, PALMD, DDX55, ACTG1, ABL1, PKD1, MDH2, MLYCD, RET, EPHB2, USP51, CPT2, NEB, MITF, ACTB, BRIP1, RUNX3, OR4D1, HLA-DRB1, CPLX1, ESR1, GAS6, UBE3A, AMIGO1, AP2S1, ATXN1, SMARCC1, HSD17B12, G6PC1, PELO, PARS2, EIF4EBP1, DAZAP1, IFT172, POF1B, TSEN2, BMP7, FBXO7, CCL7, NARS2, FABP1, IRAK1, DVL1, NRAS, HSPA1A, MAD2L1, LSS, ASAH1, MLKL, MMP2, PGAM1, VPS8, COL9A1, ATP7A, MAP1LC3C, CDC14C, TDG, GPR84, UVRAG, SLC6A6, GSS, PRKAA1, CHRNA10, EVPL, IL4R, SATB2, ZNF205, SMS, INHBC, CTDP1, COLEC11, HSP90AA1, GABRD, DDIT4, CACNG6, RAD23A, GPR21, AXIN1, NBEAL2, XPO1, ATP1A1, TP53, ANXA1, SLC6A9, EIF2S3, IL18R1, TWIST2, CCNH, MPO, PPM1E, MAF, SPATA7, UGDH, TMSB4X, ARNT, SLC24A1, TSPYL2, SMAD4, NUP160, NEDD4L, FGF23, VCAM1, IFT52, LDLR, IMPDH1, LRP1, DGAT1, ATP2A3, SH2D1A, EHHADH, ACSL4, DPH1, TK1, MTAP, BLK, DCHS1, SIRT1, HAS3, PPP1CB, DNM1L, STIM1, POLD4, GSTT1, PLOD1, CDC6, EIF4G2, ITGB1BP1, PSMB6, EIF4A1, TAL1, SLC28A3, LRRC8A, PCK2, AFF4, PRF1, DLL1, DGKZ, GPSM3, PTPRS, WASL, IGF1, PDE6G, PSMC3, CYP2U1, BTK, RPL21, FYN, MOCS1, TMOD3, NEK9, RRS1, WDR35, KIF1B, NPM1, SPHK2, LAMB2, STXBP2, BCKDHB, DMXL2, DYRK3, BNIP1, FLOT2, GATA2, GCNT2, ASPM, UQCRFS1, MTHFD2L, LRP6, CDK5R1, TNFRSF1B, PCCB, NOL3, ACOX1, TBXAS1, RAE1, GNRH1, EIF4ENIF1, LRP8, ITGAV, YY1, HES5, RIPK2, PHKA1, KCNJ2, PLCE1, CASQ1, DGUOK, SYNE1, CORO1C, PLA2G10, HSPE1, SLC39A8, MMP8, CDC27, CBL, FER, MUC20, SESN1, SPAST, PEX3, DDC, KCNAB1, TRIM46, G6PD, CCDC63, IL23A, TGM3, PIGT, MTMR2, GSK3B, GNPTAB, HIF1A, BRSK2, LIMK1, BBS7, SMARCA2, MRPL2, ARHGDIA, ARRB2, PSEN2, PRNP, MMACHC, TGFB1, SH3YL1, HCCS, SDK2, RP1L1, PKD2, PRTN3, MADD, DDI2, PTK2B, OPRD1, MYO10, DONSON, PLEK, OPA1, ABHD4, OSGEP, HLA-DRB3, CD34, PTPN3, EPHA3, STARD13, SDC1, MYH6, PHOX2B, BRWD1, DLG4, B4GALT3, SLC15A2, NSF, SPRED2, LDB1, ATXN2, GNAT1, LAX1, CLDN20, SPAG9, PAX2, RTN4, LSM10, SKIC2, PYHIN1, MYF5, RPS27, CUL1, C3AR1, PDE2A, JUNB, DRD4, HOXA7, NFKBIZ, LPIN2, HSPA1B, SLC45A1, NDUFS8, NMT1, PNPLA2, TSC2, PPP1R12B, SIM1, MLH3, KRT1, PTGER4, ATG4C, PPIL2, FHL1, KCNMB3, MLLT6, RPL36, KCNB1, CALM2, PAPSS2, PER2, DEAF1, AMACR, GPAA1, MRPL46, DVL3, RPS28, PSMC3IP, PEBP1, ADAM9, EPB41L3, DCN, SHANK3, GOSR2, IFI16, DAP3, YTHDC2, BMPR1A, ZYG11B, MAP2K2, TNF, ROCK1, PDPK1, CLEC2A, CD63, PMP22, ANTXR1, EVC, PAX7, GPC3, MCFD2, STX11, MUSK, GMPPB, RAC3, IL6R, RNF152, PPARA, ERGIC1, CSPP1, CHD7, BBC3, PFKP, PPIA, PDGFRL, HSPB1, CHFR, SLC29A1, OR8D2, GPR68, IFITM1, NCOA3, GPR101, TCP1, GUSB, DGKE, MRPS27, SIN3A, BCOR, SAMD9, SDCBP, UBE2A, MAP2K7, SLC30A1, DCT, KCNK18, ACTN2, AP3B2, SHH, BST2, WNT2, SCN10A, EIF2B4, ESD, ARF1, NCBP2, PRC1, EMD, FOXP3, DRC2, ARL13B, SHMT2, NR1H4, MCOLN3, CASP9, APOA1, IREB2, ALKBH4, XYLT1, ACLY, SRY, SCN3A, MAPK13, COPG2, EHMT1, AHI1, COL1A2, DEFA4, PHYH, PLAC8, RPL35A, PDSS1, CTSK, NBN, ERCC8, ZNF639, POU4F1, CDC42, PPOX, INS, SLC9A7, PPARG, ABCA3, DLX4, FREM2, PRDM14, FANCE, TPR, XPA, SLC40A1, KCNK4, PDGFRA, ITCH, GPBAR1, TOP2A, MRPL44, ATG16L1, EPN1, HOXD3, OAZ1, PSMD12, CES3, GPKOW, TBX21, YBX1, PSMD13, ATR, NAGA, ZWILCH, SP100, SOCS3, CFL2, CNOT3, MFSD8, RASGRP1, HLA-DRA, GRB10, STAU1, GTF2H4, NUP43, HIP1R, EDEM1, TEK, GP1BB, DLG2, CD55, STK3, EPOR, UBQLN1, ERBB4, TPM2, PPP1R3D, CD28, MMP21, TTBK2, MORC2, IL1B, TMLHE, IGF1R, NFIX, FDPS, UQCRB, DAAM1, SCNN1B, PDXP, ZBTB20, PINK1, KPNB1, WAS, SALL2, DNAJC5, AKT2, CHRNA2, ATRX, DYNC1I2, NFKB2, MSN, PSMD5, ATP6AP1, TMEM59, AAAS, PARP4, HSF1, TIMP1, SEC24D, EIF2AK2, TRIO, RAB8A, PIK3R1, RLBP1, UQCRH, EGFR, GTPBP4, WDR48, CTNNBIP1, AGRN, NGLY1, CC2D1A, TCF4, OTX2, C9orf72, NXN, PML, MAPKAP1, BRSK1, MYF6, PUS3, BAK1, ZDHHC11, NPAS2, ZNF568, SULT1A4, HSP90AB1, CYBA, CHMP2B, INA, STAT1, KRTCAP2, CACNA1D, C12orf57, MAFB, CLCN5, FRG1, FGF2, ST6GALNAC6, RGS2, TGFBR2, OR7C2, GHRL, GMNN, TAPBP, PSMB1, SPTB, NPHP1, FAT4, ALPI, GNE, RBM22, MAP3K3, CDT1, RHOT1, RPA4, GUCA1A, LPL, PCDH17, GNAI3, GADD45B, ADRB2, USP7, TBL1XR1, EIF4G1, WIPI1, SLC39A14, SNTA1, DOK1, GRIN2A, FBXW11, B4GALT7, SHOC2, CCNF, GSN, PIGS, SNW1, RARRES2, PFN3, TNIP2, ATPAF2, RAB27B, NF1, RICTOR, MYOD1, RNF31, TAF7, CASP2, SPG21, HNF4A, KIAA0319, IL21, FBXW7, PSMC2, IRF6, EFNB2, XRCC4, P2RY6, COP1, IGLL1, VDAC1, SLC9A9, POLG, ANGPT1, RPS19, TEP1, RPA1, SGTA, COX4I2, STAC, IMMP2L, TWIST1, PRMT2, TNFRSF1A, ERCC2, DNALI1, COTL1, TNFSF18, GNG3, ZNF219, VAMP1, SLC19A1, BSG, SMO, HDAC2, NSMCE1, ANK3, CYP17A1, PTEN, PRKCD, PDHA1, ABCC9, RPL3, MFAP5, EXOSC3, PPP3CA, P2RY8, AGGF1, RPS17, LBR, AGL, LIPA, GAS1, MKRN3, CALCR, PATZ1, NUP214, SLC6A18, SLC25A22, MAP2, PENK, DOCK8, FLT3, MID1IP1, CFC1, GAA, BAG1, TNR, CD86, RGL2, BRD7, EXT2, KLF4, WDR4, CPEB3, ADA, MTBP, GYS1, MAG, MSH2, GMFB, TRPV4, COL4A1, POMGNT1, ATP2B4, PPP1R8, MEF2C, EFEMP2, SGCB, GREM1, CLDN11, DYNC1H1, C5AR1, RUFY3, BFSP2, IFIH1, NUP85, NKX3-1, HESX1, RAP2A, PLN, MASP1, S100A9, SLC35C1, NQO2, BCAP31, HGF, WNT7A, STAR, ITGB2, FGF20, PIN1, FGF3, TLR2, FCER1G, TMEM70, CHAT, PSMD10, SNRPD1, ERCC1, FOXJ1, IL7R, TRIM2, JAG1, KRAS, SPRED1, KIF25, EML4, CHST12, VAC14, BDNF, UBB, ZNF141, NUP93, APOM, GLUL, ATP1A3, INSIG2, GNL3, ZDHHC21, PPP3CB, TBK1, DCP2, NMI, POLD1, RPS4Y1, ITPR2, PLSCR1, GRIPAP1, SLC25A19, NPHP4, C1QBP, ARX, TUBGCP2, POLA1, DYSF, SLC17A7, NCF2, ZNF408, AIFM1, IFT80, KIF14, DHH, WRN, DHCR7, IL6, MX2, KCND1, SNAP23, KALRN, GHSR, TMPRSS4, HCN3, GBA2, LARS2, ISLR2, NFKB1, ENSA, CD2AP, HYCC2, RAD51, EPHB4, PMAIP1, DNAJB13, TRIP11, SLC25A11, FANCB, MTMR4, RPS12, SH2B1, TFE3, LOC102724197, PLEK2, RNASEH1, TMEM108, MBTPS2, SLC1A4, CLCN7, YWHAZ, YWHAE, ITPR1, HBEGF, MMP9, CFH, PKMYT1, RHBDF2, PEX19, PRKCZ, IFT88, PSMA5, AURKA, KIR2DS5, KCTD10, PANK2, OFD1, ALOX15B, MCTP2, LGMN, PSMB5, LAMA1, TBX3, PLCG2, RPS15A, ALG9, SEC23B, ATP6V0A1, CLDN5, NOTCH1, NPPA, BCORL1, GAD1, TACSTD2, BCL11B, CDC50A, ZIC2, ABCD4, HBB, SLC4A1, IL1R2, HEMK2, NDUFS1, AKT1, SYMPK, RNF170, ROCK2, ELAVL1, POT1, GNAZ, IGBP1, STK33, IFT20, DDX6, DDIT3, MSH3, SLC2A3, STK4, NEU1, WNT3, AACS, MYC, SLC30A8, DISC1, DCC, SLIT2, NAGS, CDC25A, TTLL12, TNIK, PHKG2, ZDHHC5, PSMB9, ENPP1, ELAVL4, IL27, PDE4D, HUWE1, METTL4, CD36, BBS2, HLCS, PTPN6, COL11A2, ANKRD17, NFASC, LRFN3, FCGR3A, RUNX2, BCAR3, RAB25, DRD5, HSPA1L, HEY2, GLUD1, CHST6, SLCO1B1, WDR47, FBXW4, NPEPPS, BCL2, MDH1, NUP133, OR9I1, SLC6A20, PIGB, HSPG2, FZD2, MTHFD1, CHRNG, SCYL2, PKLR, ST3GAL2, SUV39H2, SEMA3G, CYP1A1, GAB1, PSMA7, CASK, PSMB4, RDH11, TPSG1, SNX27, PLEKHM1, SEC61A1, HCFC1, GABBR1, NDUFS2, POLR2J, HSD3B7, CCL19, SLC25A42, CHMP4A, ARID1B, IQSEC2, CRLF1, PIN4, DOCK6, FGF13, PSMD8, PEX10, CD83, PLCH1, RPL7A, DPEP1, HMBS, ELN, HOXB4, CAMK2D, CDH23, F11R, NOTCH2, CRB2, SLC22A1, CPS1, NEXN, GBA1, POLR1C, HIPK2, RASA1, PIGH, ITGA6, ATG5, GADD45A, SNX10, FBXO31, F9, KCNAB2, ARC, PSAP, ATP6V0A2, PACS2, DICER1, TUBB3, BDKRB2, REEP1, NLN, CLCC1, COL10A1, RPL10, OXCT1, SPAG1, KCNQ2, SDHB, ZC3H12A, SERPINI2, CFLAR, FOS, MOCS3, RORC, PSMD9, NSUN2, HLA-DRB4, MS4A1, RGL3, KREMEN1, ECHS1, CALCB, COASY, TTR, UBC, ERCC4, SLC20A1, KCTD7, RELN, RWDD3, ITPA, KLHL24, DDO, USP1, DPM3, FKRP, HIGD1A, POU2AF1, LMO4, CACNA1I, NFYA, ERN1, MAPK15, PRX, COL9A3, SMARCAL1, EP400, MAP3K7, IER3IP1, EED, GRK1, KSR1, NSUN4, TRMT5, CDKN2B, SFRP1, CLN6, DPF2, UBE2G2, NSD1, POMT1, RBBP8, ALPL, GDF15, HSP90B1, INPP5D, SMARCE1, PPIB, TRADD, MRPS10, BECN1, NUP88, CSNK2B, EDA, TBL2, ITGAM, ATF3, GNAS, RARA, YWHAG, MYD88, EXT1, RBM15B, RPL11, THAP7, FASLG, CAV1, PSD3, POMT2, RHBDF1, SORT1, C14orf39, NDN, FAH, GSTP1, PLK1, AUP1, LPIN3, MTO1, PIGN, ICAM1, NEDD8, GP1BA, SPIRE1, PHPT1, PDE8B, ARMC5, PLXND1, CPAP, POFUT1, OR2AG1, LMCD1, PFN2, ALOX12, RYR1, TAP2, RLF, PCYT1A, GCKR, SON, FOSB, EPHA6, AHSG, CREBBP, DDX3X, CLASP2, MNS1, HIVEP1, GATA3, CCDC28B, LCAT, NR2F2, HLA-E, GLI1, TRIM32, PSMB8, ARHGEF7, PALS1, FCER2, VPS54, DUSP2, CDC25B, BAX, PFKM, OPTN, GTF3C3, FOXF2, HCLS1, SLC43A1, PEX13, ASL, TSEN34, ENO3, F2RL1, ELOVL3, ITGA7, FLI1, SP3, SRP54, MAPK9, TTN, SEMA3A, MST1, DPAGT1, GNAI2, HLA-DMB, TPX2, MGP, PRCP, GRIA2, RAB9A, DIO3, TXN2, OSTF1, KRT3, LETM1, RDH12, JAG2, CFB, HARS2, PHEX, STX7, PRKAG3, RRAS, FBLN2, PECAM1, MAPKAPK5, SLC22A4, TAOK2, CAD, THBS1, PCDH12, PITX2, MCOLN1, SMARCD3, PDK3, PPP3R1, PSMD1, IKBKB, APEX2, WFS1, HSPBP1, HOOK1, PSMA3, GCDH, RTN4R, JUN, SFXN3, ACTA2, RABGAP1, PERP, ACVR1, RAB34, SPI1, LEMD3, PRPH, RAD1, ERCC3, DMD, OR2M4, HS6ST1, TNMD, B3GALT1, FUT7

Column: 12920_2022_1306_MOESM3_ESM.xlsx-GO_gene_sets_used_in_the_GSEA-Unnamed_75
Caption: Additional file 3. GO and KEGG gene sets used in the GSEA
Genes (1680): ERBB3, PTGS1, MADD, ELOVL6, BDNF, RGPD4, PCP4, CXCR4, DOK1, NEK8, RTN4R, CYP3A5, IL33, ASPM, GAL, EWSR1, BIRC5, SLC67A1, ARL13B, PRKACA, SIM1, KLHL20, EIF2B2, NPPA, SLC17A7, ZNF142, NAP1L1, FLT3, SPAG16, ECT2, ERCC2, FCGR2B, FOXF1, HMGB2, NHERF1, GFM2, RUNX1, NASP, RBL2, NEDD4L, RPL36AL, HLA-B, LDB3, CD36, KIR3DL1, SLC3A2, KCNMB4, RIMS2, CCDC47, MECP2, NAGA, LTBP3, PF4, ICMT, PYCR2, MUS81, MAN2A1, EDARADD, INSR, MPL, CD74, ITGA3, RAB23, ST8SIA6, EPHA4, GUCA1B, CNOT10, NFKB2, EMD, MED25, TMEM67, CTAGE6, RTKN, XYLT2, PTCD2, STXBP4, G6PD, MYO7A, THBS1, CYP4F12, KIF5B, NAIP, MAD2L2, THUMPD3, POLR2K, SLC7A7, ZFYVE19, PPP1R10, LGALS3, HOXA2, PSMB5, SGSH, GPI, TJP2, EGF, FURIN, LIG4, RIN2, MYO5A, RUSC2, FOXP1, KIT, PSMC2, AVPR1A, SEMA6A, SLC30A1, CTDP1, BRCA1, TNR, MEGF8, MAGEA3, SLC6A16, B4GALT2, FOXH1, REST, TREX1, CNOT6, MYH9, PHGDH, MDH2, DAPK3, GLUD1, MINK1, PSMD10, PRKAG2, PIK3CD, IL18R1, APCS, GBF1, DMPK, KCNQ3, EIF4EBP2, ARHGEF12, ZC3H14, CXCL12, NDUFA1, GREM1, NFKBIL1, VHL, HSPA4, NMI, PEX7, KCNA1, ABT1, TGFB1, CEACAM1, BUB3, ATF6, MARK2, GDF3, DUSP6, TGIF1, IRAK1, CRYBA2, RFXAP, PMAIP1, STAT2, OCRL, VIL1, PHEX, HSPA1A, BAG4, RAD51, ITGB3, CROCC, HABP4, VDAC3, COX10, PIGA, USP14, ACSL1, UBB, SIRT2, AVP, SLC25A45, NDUFC2, TESK1, HDAC1, DDX59, PPARA, FLI1, DNALI1, CFI, CALCR, DHFR, YIF1B, NTNG2, TAOK1, PDGFRA, TXNDC8, BPGM, CASZ1, PAX7, NUDT1, ZMYND8, TAPBP, SULT1E1, SMS, ERCC4, BTK, FKBP1B, PGAM2, ENPP1, MGST3, CBL, DPM2, MBTPS2, UBA52, HGS, NARS2, KRT18, KMO, ARG1, TGFBR1, NOS3, ANLN, PURA, MAPK3, HLA-G, HEXA, WDR81, RAB22A, RPL12, DCC, GNPTAB, CBX5, YWHAE, CHST11, SEMA3G, SPRR2B, DAXX, NXN, APC, HSPG2, COG1, CORO1C, PTK2, EIF2AK4, ING2, UTP20, APOA1, HSD17B1, WDR73, SRD5A2, NUDT15, FGR, PDSS2, PSMB4, C3, KIF5C, EBP, SET, PDE2A, ETFA, IMPG2, PTPRC, IL4, PRELP, PLCL2, MFAP5, DAPP1, HBM, RASA3, NTRK1, NVL, POLR3A, GNAT2, RYR2, BAK1, SLC1A4, COQ2, PPP1CA, GAD1, NEFH, DCTN1, ARMCX3, XRCC4, CASP10, IL2RA, TRPS1, ARID5B, DGKE, MUSK, P2RX7, PSMD7, UPF3B, TMEM9, PTRH2, DYNC2H1, DKK1, BST1, NLGN1, METTL3, ATM, IFT57, GPR68, HMGB1, CDKN2C, BAZ1B, MAP2K7, SNRPN, COL11A1, EHMT1, LMAN1, SRC, IL21, HEXB, ITGAM, SIX5, AHI1, KIF7, RAB18, ACR, FLII, FYN, CACNG8, VPS4A, MEF2C, NUP54, CRTAP, CEP57, CD80, HMGCL, SOX8, PTPN23, ASAH1, VPS13B, POMT2, FBP1, ZNF516, P2RX1, HDAC11, VEGFA, DES, SUMF2, CYB5A, SCN1B, HCCS, VPS35, PNPLA2, RIPK1, SLCO3A1, NCF4, DVL1, BIN3, ARMC2, ZZZ3, CLSTN3, RND2, NUCKS1, SNED1, INPPL1, CDC6, RPA2, PLCE1, ITGB2, ADIPOQ, RB1, RAF1, KIF3B, PHB1, DLG4, GLA, HYAL3, BARD1, ATRN, PSAP, ITGAV, EXT1, SCNN1A, PRKCD, ATP6V1E1, ELMO1, CDC20, GPC4, BMP7, SLC6A6, PYGL, CCL19, AP2B1, AK1, PPP2CA, CAV2, CD3E, LRBA, CDC14A, TCF20, SMAD7, MEF2D, PKD2, MYO1D, BBS9, GUCA1C, EDN1, NUP93, HSPA2, SCPEP1, ALDH1A2, IL12RB1, IFITM5, HLA-DRA, CD79A, TRAF7, PSMA4, DEFA1, ALDH6A1, CLN6, IL1B, PHKA1, FBN2, IL6R, MRPL40, CCS, JAK1, SMAP1, CDKL5, PAFAH1B2, HLA-DQA1, MRPS35, NPR2, GAPDH, BTRC, PCYT1A, MRPL4, RGS3, WNT3, PSMD1, NFKB1, FCN1, TFG, HPX, CCL21, ADIPOR1, HUWE1, LYZ, C19orf12, HERC2, GM2A, AMZ1, PPARD, SLC38A2, MAD1L1, RNF26, HERPUD2, IGF1R, PLAU, HLA-DRB1, TSPAN15, OR6C6, TMEM38B, ACVR2A, ALMS1, NGLY1, GDI1, CUL1, SAMM50, PRELID1, TRIAP1, APLN, SREBF1, EDA, PFKP, KRT6A, FTO, UBE2B, ROM1, SASS6, CIC, RP1L1, TAF1C, QTRT1, PKP1, TNFRSF1B, IL7R, HBEGF, FASTKD2, PARD6A, HRH1, MTMR6, RPL36A, ZNF366, CSPP1, CLCF1, METTL2B, SLC35E3, BCL2, RBPJ, MAP4K4, JAM3, ALG11, HP1BP3, PHC1, FZD2, DNAH1, PEX6, EPHB3, TERT, GABRB3, TLR1, S100A12, ZW10, EPS15, MORC2, MCM5, HMBOX1, OPA1, WNT7A, PIGY, PAIP2, PLA2G12B, HTR1A, DICER1, ADRB2, FER, GABBR1, GIT1, CCDC8, DTYMK, CHRNG, INPP5B, CRTAM, SLC25A4, CSF1R, TBX6, AAAS, GPC3, CLDN16, NTNG1, ABCA7, CAB39, SOCS5, FIS1, SMARCC2, PEX26, RRM1, EXOSC5, NDUFS2, PIK3CA, ZNRF2, CCR10, EGR1, TEX12, SYNE1, TRPV2, PIGL, KIFC2, SHROOM4, IPMK, SLC8A2, EIF4A1, POLR1C, DNM2, A4GALT, TARDBP, USP5, NUMA1, SKIC2, CREB3L1, CDK5RAP2, MASTL, DNAI2, APP, ST3GAL4, TNC, RPL8, GUSB, MSX2, MCPH1, CLCN7, EVX1, SKI, TTK, ACTB, CACNA1I, NF1, SMO, MRPS12, SLIT2, BAX, IQCB1, CASC3, PPP1R3B, LDLRAP1, HHEX, VDAC1, PIWIL1, GPAM, GABARAPL1, PBX1, RPS15A, TRIP11, JUND, INPP5E, AKR1B1, ESAM, RPS20, COL11A2, HMGA1, BIN1, GSK3A, PRKCG, COG7, TGFBR3, RANBP6, CAV3, PLCG1, SLC1A3, PRDM8, OFD1, GNAS, CCL7, PDZK1, ABCA1, MCHR2, CD276, SLC11A1, TRA2A, TRPV5, NDUFA9, FOXI1, SLC1A2, ERBB2, PLCG2, B3GNT5, CHRNA9, JMJD1C, TGFB1I1, SRPK1, BRD1, CRKL, SETD1A, SLC39A8, DBN1, DNAJA4, AFAP1L2, CD99, PSMF1, NRP1, STXBP2, RPS5, SOS1, CASP3, CARD9, CXCL5, HYAL4, TRIP4, NRIP1, PTN, UQCRC1, NDUFB11, PKLR, DNMT3B, HELLS, EIF2S3, LAMA5, MAPT, MYH7, CERK, RET, PLK4, RAB14, FUS, MITF, AIF1, CDKN1C, SPTA1, MID1IP1, COG4, PTGS2, ICAM3, PCDH19, TAT, NOL3, GABRA5, SHH, FHL1, YWHAZ, SVIL, NOS1, TRERF1, UPF3A, CCNG1, SFMBT1, KCNIP2, C6, TRIM68, TNFRSF8, OAS1, PTAFR, FBXO31, AIP, MTM1, SMG5, PSMB6, NCBP1, ACSL4, IFT20, FKBP1A, MEIS1, FBXW8, LIPC, GSK3B, SLC35D1, CACYBP, USP7, DKC1, DOCK9, SYNJ2BP, NAGS, CNOT7, TPCN2, ING3, TMEM59, ERN1, PECAM1, DDX6, CALM2, IFT172, TBCE, LIPT1, EXT2, APOA2, TMOD4, MLX, TUFM, RARB, CALR, HOXA1, MAP2K1, KLF5, TP53BP2, KLHL7, TMPRSS3, ANXA1, HLA-DRB4, IRS1, USP33, ARHGDIB, TMSB4X, AXIN2, NADK, TXN2, SUCLG2, SMARCAL1, EVC2, CCND1, P2RY12, CCNK, CENPE, POU2AF1, SLC22A4, ZBTB7B, ADSL, APAF1, FANCL, ARC, GABRA2, KIF11, WDR33, EREG, SLC12A5, SGTA, TBK1, BRAF, SNTB1, SYT7, TYROBP, BST2, EIF4A2, RNASE10, DRC4, B4GALT1, FBN1, FOXC2, ALDH1A1, STAM, NOX4, DOCK7, AP2A2, MTMR4, NT5C2, PSME1, AGXT, RAD51C, NF2, DTWD1, PSME4, CAST, SERINC5, FAT4, TMEM33, TFRC, PAF1, FREM2, GOLPH3, THADA, KLHL15, PMM1, NDUFAF1, DHX37, SLC40A1, ATP8A2, SFRP1, DCHS1, CTLA4, SRP54, MPV17, MRPS34, MCOLN1, NOG, BACE2, BRCA2, GAA, FLCN, HLA-DPB1, MMP3, SEC61A1, SULF1, NDP, KCNK9, BMP6, SLC25A27, ACSL6, SLC25A11, IPO9, PLVAP, RPL3L, TMEM98, PSMA6, OR10H3, CALB1, NR1H4, PELO, HEY2, MBD5, CAMTA1, GPM6A, MAP2K2, APOC1, PEA15, USP6NL, DNASE1L3, NFIX, LAPTM5, IRF2BP2, F12, PFN3, ABHD12, EIF2AK3, NR2E1, ATP6V1B2, CTDSPL2, POLD2, CAV1, SPTBN1, ADAMTS1, SEH1L, SATB1, FXN, TCF4, NNT, CYP2U1, BMP5, DNMBP, CD1A, TNFRSF1A, TAF10, ERCC1, STAT4, GDF9, JAK2, DYNC1H1, NSUN2, USP13, IQSEC2, RASGRP1, IL6, PKD1L3, TNKS2, CACNB3, TOLLIP, RDH12, PCDHGB4, ITLN1, C1QC, LDHA, ADRA2C, IRF6, GRIA2, WNT1, C12orf57, KCNN3, SERP1, PCK2, CORO1A, TUBB3, ADNP, MKLN1, DLL1, NEUROD2, ARF1, SSB, PDGFRB, VANGL2, RELN, PSMC3, TBX3, VAMP3, VPS18, RUNX2, XRCC6, RERE, PTGES2, SDC2, PSMB2, IMPDH1, AARSD1, PNKD, ENG, SLC9A1, ITPR2, ERCC8, CSTA, YBX2, SPHK2, MALT1, PIGC, C4A, SLC6A7, FOSL1, PSMB9, HDAC8, CLTCL1, INPP5F, MYO9A, NFAM1, LBR, CANX, GPC1, TDRD9, PRMT1, PEX14, SDHC, PRKCZ, ELAVL4, TAB3, PRKAB1, MAP2, MYOT, TWIST1, CRB2, MYOD1, NUDT16L1, BNC2, JAK3, PPP2R5A, PINK1, PTGIR, PLN, FOXJ1, RHOA, CBFB, AGTR2, GRIA3, BCL10, NFYB, RCC2, NSFL1C, NTHL1, SRRM2, PTPRS, NCSTN, DNAH5, SS18L1, PTGER3, TEP1, SERAC1, WFS1, JRK, DHCR24, RAD9A, TREM2, CLPB, REXO2, POLG, ACP5, LATS2, HLA-F, NCOA5, LEPR, BBS7, MKRN3, FGA, SETBP1, ARFIP2, FAH, TMEM38A, PDCL3, DMD, SOX15, PDK2, CTCF, GNAZ, NGFR, ABHD5, MAB21L1, LAMA3, SMC3, HLA-DRB5, DDIT4, NBN, SAR1B, STAC3, FOLR3, IFNA4, IBTK, GATA3, LRRC56, TYK2, SIGLEC9, NEB, TBP, SDHD, ELOVL5, TATDN1, EED, GNAQ, FHL2, MEOX1, EIF2AK2, ABCD3, PORCN, PTEN, TBCD, EGR2, GSS, PHKA2, PHKG2, ZDHHC9, TP53I3, HYLS1, HTR2A, LRRK2, CNOT12, TNF, LAMB3, STX11, SOX4, ENPP7, TRPM4, GPR35, TIA1, SNCA, HTRA2, HOXD4, GCH1, PPARG, YY1, GALNT8, LRP8, QDPR, CTSF, PIK3C2A, CLASP2, DHCR7, FBXL7, INVS, RPS17, HSP90B1, EPGN, TRPC5, PAXIP1, CLCC1, IL33R, GATA5, KCNK4, DHX38, HOXB5, PDE4B, MEN1, DPM3, BCS1L, RPS13, ACADS, DEAF1, SLC30A2, BCOR, PRNP, HSP90AB1, SLC20A2, PSMB7, TYMS, SDC3, MAGEL2, MCTP2, GATA4, F2RL1, MARK3, AKT2, MYO1C, ACOT11, SMURF1, ATAD3A, PRKAA1, CCNA2, PSMD2, SPAG1, CEP290, RAD23A, MAF, PPP3CB, MYL4, STAT6, CHST3, MDM2, PARL, MYLK2, STAG2, AMIGO1, CHST2, PSMC4, SERPINE1, FRG1, TBL2, SLC8A3, MINPP1, CRIPT, SACS, CITED2, SLBP, ARFIP1, HERPUD1, LEF1, SCRIB, PSMD9, PLK1, MAN2C1, SOX18, LMNA, MTMR12, UMPS, SERPINB9, TMEM39B, DHX33, RPS11, WDR26, MMP2, KIF13B, USP46, GUCA1A, IREB2, CNOT3, SHC1, TXNL4B, VNN2, SUMO1, VCL, PDHA1, EXOSC9, NBL1, DST, CHRNA6, GSTT2, TRIM63, TMBIM1, SWAP70, NR2F2, CCNT1, BIRC3, GRIN2B, CNOT6L, HNF4A, PDGFB, PEX11B, TRAT1, VPS4B, EPOR, ARL6IP1, PTPRQ, PSMD11, ATR, MAP3K1, PGK1, PLOD3, SPTBN4, MYOC, OR7A17, PKD1L1, TAF4B, NLK, NONO, CREBBP, STXBP3, IRF7, SRI, FSCN1, ST14, MLH1, EVL, PMM2, HDAC3, CUL3, FBLN5, SDCBP, DNMT1, GMNN, DDX19A, TACR3, HYCC2, COL6A1, WWOX, BSCL2, SLC10A3, UFM1, ATP6V1B1, ITPR3, PER2, NUP88, PIGO, OGFOD1, DAZ3, CLCNKA, IDE, DNAJB1, LCK, FBXL3, ACTG1, STIM1, GAD2, NMD3, MLYCD, SMARCB1, UBN1, P2RX3, GPHN, MASP1, CLCN5, NUCLEOLIN, CFH, ATP7A, MYADM, RPL11, MCOLN2, SLC19A1, FCHO1, NEK2, RNF13, EIF4G1, ARSB, CALM1, USP15, GDAP1, NPHP4, FANCD2, SH2B1, PPP1R3A, C3AR1, FRMD4A, FGF3, EIF5, TRIM25, ABL1, CLN8, CTBP2, FUT7, PDC, KCND3, HADHB, GNAO1, CA2, MYBPC3, SMG6, F9, NLRP3, SGCA, ATP1A3, ATP6V0E1, HINT1, LTF, NAP1L2, SGCB, BLZF1, FLOT2, RILP, GCKR, NDFIP2, HMOX1, LAMP1, IGFBP5, CDC25C, DFFB, GLUD2, MVD, TBXAS1, ODC1, DNAJB9, POR, PSAT1, SYNE2, JUP, ATP6V1F, IL10, FBXO4, NANOS2, GALNT2, CD46, OPRM1, CD59, YWHAG, SYT11, KCNAB1, CRYBB2, LATS1, CD320, GPX1, AKT1, AFF4, GP5, RTN4, PIK3CB, SLC6A8, GMFB, RARA, SETD3, SDHA, COL19A1, RPL26, PLA2G6, STRN3, ABLIM3, EFNB1, BMP2, ALOX15, PTDSS1, KCNAB2, PAX2, NEUROG1, TRIM34, EXOSC3, MMAA, HSPA1B, TTN, UROD, CHEK2, USH1G, KCNK15, CTNNBIP1, PLOD1, SMAD3, DOCK6, GATA2, SCARB1, DDX3X, SATB2, STAT5B, FANCA, KIF27, NUP62, LYN, PHLDB1, RHOC, CDT1, HEY1, NDUFB10, MAFB, TNNI3, ALAD, CPAP, GRIN1, LPIN1, WRN, TIMP1, MAPRE1, MED12, TRNT1, IFT52, ARRB2, IL7, GPAA1, CTBP1, RAB21, SBF2, ACSL3, ALDOB, CLDN11, ACACA, WEE1, IL15, SOX10, NME3, BACE1, LEP, SUCLG1, MNS1, EFNB2, SOD1, HLA-DPA1, SESN2, FOS, HIVEP2, MYO1A, GRIK2, KRT1, CYFIP2, CD151, DSC3, SOS2, KPTN, COL2A1, CPT2, STX8, ADAR, DNAJB13, NDE1, PAK1, RAB1A, EPB41L1, ATP2B4, MKKS, CACNA1E, CELSR2, MSRA, PSMB1, ITGB4, NPC1, RPS29, SLC26A6, CAMSAP1, RBM8A, GAS1, HADHA, IL17RD, PLSCR3, FANCG, PRKCA, GCG, TGFBI, SOX12, NDUFS3, ACLY, ENTPD4, POMT1, PIK3R1, SNAP25, SMOC1, SPRY4, CLEC12B, PTPN11, ASXL1, DDT, LSM14A, SLC22A5, FBXW7, PGM5, PER3, RHOF, CWF19L2, VWF, CDK10, PDZD11, PRKAR1A, SCO1, HIP1R, SORD, CLCNKB, COL4A1, HLCS, INS, HSD3B7, CHD7, HIF1A, CYP2E1, PRDM9, COL1A1, LAMA2, SLC12A6, ING4, DNAJB12, DRD5, SLC26A2, SUPT3H, ACVR1, IL12A, ICOS, CD38, MUC5AC, TMEM70, DIP2A, GOT1, KCNH2, OTX2, EP300, WNT11, TRAF6, FBXW4, UBE2A, IL1RN, C5AR1, NAV3, DPP4, GCDH, FMO5, PLRG1, SMPD3, GFM1, ANKRD11, FZD5, ST8SIA3, CTSS, DUSP3, UGT2B4, WNT10B, SRCAP, LRPPRC, TBC1D20, LETM1, GNB1, STK3, COL5A1, MYOZ1, HTR2C, PEX12, COMT, IRAK2, PROKR2, CHD8, AGRN, SHMT2, HBA2, SCARB2, SCNN1B, STK10, GRB14, GK, ITGA4, MAPK13, RPL27, FLNA, CFTR, ZC3H10, SLC15A1, CEP152, GRB2, UGP2, NOTCH2, MGRN1, COLEC11, SLC39A14, CD40LG, HORMAD1, RAPGEF1, LTBR, MTNR1B, PHACTR4, ATP2B1, ACTR5, POMGNT1, PTK2B, RGN, SCP2, MTSS1, DAG1, COCH, CASP2, ATN1, SDHB, TNXB, FANCM, ELAC1, COASY, OTUD4, PANK2, OR1S2, INSIG1, LRRC19, BPI, ANAPC1, FANCC, MYLK, ANGPT1, MRPL24, VAMP1, GABRA6, COX5A, GBA1, POLR1B, NRXN2, IGFBP3, HIP1, SNRPD2, ZNF177, IDUA, NUCB1, TGDS, ITK, STK36, MME, OR2T1, RTTN, KPNA1, SART3, SNX16, PLS3, GATA1, GBA2, RBPMS2, SMAD4, PCSK9, ZNF335, B3GALT1, GABRD, MLH3, PRR7, CEP192, USP8, ARRB1, OLR1, STK4, TEK, MYOG, SEMA3A, FECH, YWHAB, TP53, PIGB, PSEN1, ANXA3, KRAS, KCNJ5, DVL3, ACTN2, EGFR, BGN, FADS1, TERF1, TK2, JPH2, NFKBIA, CYBB, COL6A3, SLC44A1, SYT12, HRAS, IMMP1L, LGALS1, FGF20, PHF6, SNX10, CYP2A7, FOXRED1, MAP6D1, GSN, LIPA, DYNC2LI1, SRY, MEFV, ZC3H12A, PSTPIP2, GRIN2A, WASL, SLC25A22, TRAK2, RTF1, PDE8B, UCP2, HAVCR2, KLHL9, NOTCH1, TRIM54, TXNL4A, HSP90AA1, STAMBPL1, DYNC1I2, PDK3, PLCB4, TLN1, TNRC6B, STEAP3, ZBTB16, BNIP2
